Paper: PMC5069179
Gene lists read by software from the paper's tables and supplementary files (Rummagene). Names were converted to human gene symbols, whatever the organism studied; row order is not kept.

Column: v1.xml-Table_2-Gene_Name
Genes (10): GPI HK1 ID1 ID2 PFKM PGM1 PGM2 PGM5 RGS5 SIRT4
